Gene lists read by software from the paper's tables and supplementary files (Rummagene). Names were converted to human gene symbols, whatever the organism studied; row order is not kept.

Genes (2359): SLC5A7, FBXL4, ODAD1, MMP2, IQCB1, TBXT, CLDN19, CD70, TRIP4, MYD88, AMBN, CNGB3, FGB, PEX3, ABCC8, ALG8, TMPRSS3, VPS37A, PIP5K1C, ADAMTS13, NLRP1, LIFR, EXOSC8, SLC27A4, MYORG, TRAIP, DNAH9, RFC1, ZNHIT3, GPI, MESP2, ITPR1, MEI1, BRCA1, SERPINB7, LNPK, ERAL1, SPTBN2, SLC25A42, TMPRSS6, CDC45, KIRREL1, DBT, AGT, MYBPC1, PSMB8, TBXAS1, NPHS2, ZMYND10, SLC25A46, GALNS, IARS1, ARV1, ERCC3, D2HGDH, SDHB, BOLA3, SUFU, PDE6H, MED17, MAPKBP1, CSF1R, CEP104, ATP13A2, ATP6V0A4, SLC6A3, FANCC, SDCCAG8, CILK1, TCN2, ANTXR2, TTC12, AP1S1, PISD, CYP17A1, LOXHD1, ANAPC1, PLA2G7, CEACAM16, NPHP4, SBF1, NEK10, TWIST2, NDUFS8, CDH3, KCNJ13, C2orf69, SPART, SLC25A38, CFAP251, DPAGT1, EXTL3, SERPINC1, MPV17, FAM20C, LAMB2, PPP2R3C, UQCRFS1, SLC26A4, PLOD1, UBE3B, TAT, SERPINF2, INPPL1, ACADS, CEP112, KPTN, DNAH2, VDR, NAGA, NDUFS4, POMT1, SMARCD2, TRIT1, CYP7B1, TPO, COX4I1, EIF2AK3, LIPT2, HPS3, ARG1, COQ8B, GYG1, NDUFAF6, SMOC1, AFP, SP7, FADD, CLEC7A, NDUFS2, TMEM132E, MPZL2, APOE, LTBP1, EDNRB, NRXN1, DNAL1, DLL3, PIGQ, SLC35D1, RTTN, DOK7, SLC9A3, PGM3, KRT85, GDF1, MRE11, MEGF8, MCCC2, FYCO1, MTHFS, NTNG2, LYSET, KCNQ1, SLURP1, TCTN2, IL12RB1, FUT8, PIGT, APTX, UBR1, PLVAP, MYH11, ARMC9, HESX1, ETFDH, DDRGK1, TMEM138, SLC9A1, PYROXD1, NLRP7, WDR45B, CCN6, L2HGDH, AP4B1, IFT27, SLCO2A1, CLN6, PGM1, GCLC, GLRX5, F5, FARSB, SLC19A2, WDPCP, ST14, SLITRK6, STAG3, THOC6, NIPAL4, PERCC1, TMTC3, TSHB, CLDN10, RALGAPA1, KLHL40, LPIN1, CFAP43, GNS, MERTK, DCLRE1C, OCLN, PLA2G6, TRIOBP, AP1B1, ALAD, PDE10A, IL17RD, NTRK1, TMEM231, CTDP1, AGTPBP1, ERBB3, GALK1, BRAT1, PANK2, TOE1, WASF3, CCDC47, HFM1, AGPS, TBX4, HHAT, GFM1, CLP1, LRAT, APOC2, SVIL, ALKBH8, TRMT5, NNT, FZD6, LAMTOR2, NDUFS3, FH, TAPT1, TMEM70, CFL2, RMND1, LRP5, MAN2B1, PC, EXOSC2, FANCE, GIPC3, ADAT3, BLOC1S5, TUBGCP6, FOXRED1, MMAA, C14orf39, SLC7A9, HPCA, ROBO3, FAR1, CHST14, SNX10, HOXC13, CANT1, TTN, CCDC40, NDUFA6, GPX1, FAM149B1, RETREG1, SLC7A6OS, GZF1, MAPT, DOCK6, PNP, ADGRG6, AFG2A, SMG9, SLC11A2, SPARC, MCM4, GNB5, AKR1C2, DNAAF11, MLYCD, BPNT2, DOCK3, SACS, TAP1, GPX4, COL1A2, GNPTG, HERC2, NDRG1, FTL, AICDA, USH1G, PRMT7, ASS1, CPE, NBN, KRT5, TMEM216, AUH, RRM2B, NR0B2, ADA2, PXDN, TRIM37, VPS33B, SIL1, SELENOI, WDR35, RAB33B, CASQ2, PRRX1, IGFALS, ITGA2B, FERMT3, CAST, CDC14A, ACOX2, KRT14, VAMP1, INPP5E, PNPLA6, HPS5, TCAP, SCN9A, NFU1, FLI1, ETHE1, CSGALNACT1, POLR3A, ETFA, RSPO2, ITGA7, JAGN1, FECH, BLOC1S3, IL7R, F7, SLC39A8, CC2D2A, RSPRY1, ATR, WNT1, RSPH3, NPC1, GLS, CEP41, LAMB3, GFI1B, MMACHC, HTRA2, SLC13A5, AK2, ROGDI, KRT8, CD40, TXNL4A, HEXB, NDUFS1, EPG5, SNIP1, SUN5, CYP4F22, LPAR6, EDN1, ADAMTS2, TJP2, PTPRQ, TRAPPC2L, POLR1D, GALC, B4GALT7, CYP26C1, NUP93, CPA6, VPS13B, ANKS6, INVS, SYNE4, TNIK, TACR3, LEP, DENND5A, PLOD3, VPS13A, DDC, SLC10A1, EGR2, POMGNT1, MMP20, CD81, PYGM, GDF5, WNT10B, PHYH, CFAP300, NECAP1, PEX10, CAPN15, SERPINH1, B4GAT1, CHMP1A, SLC5A2, CTNS, CENPF, DHTKD1, RAG1, CWC27, AARS1, MEOX1, NFASC, QRICH2, CLPP, GRM7, GLUL, ROM1, MTX2, CCBE1, KCNJ10, FERMT1, PAX1, BFSP1, RDH12, NDUFA2, AHCY, GSX2, OPA1, PLD1, DCC, SCNN1B, SERAC1, SLC6A19, MMP21, PIEZO1, DCT, CTSC, HSD17B4, TIA1, VMA12, ACBD5, FAN1, SLC22A12, LDLRAP1, KIZ, SP110, COX6B1, COG7, POMP, PDX1, RDX, ECEL1, CTSF, AGA, GP6, PRG4, TENT5A, SLC24A5, SPEG, ALDOA, MCEE, GLIS3, PRPH2, ERCC1, HYLS1, NSMCE3, BBS9, TRNT1, PYGL, DHODH, NTHL1, SLC6A9, NUP62, FMN2, CPS1, RIMS2, SAMHD1, CACNA1D, PSAT1, SCUBE3, PKP1, CERS3, F13A1, PAH, SGCG, EPRS1, SLC38A8, UBA5, CKAP2L, GALNT3, DDR2, SPTBN4, PEX1, POLR3GL, TTC5, DPM2, GRIN1, OCA2, CDIN1, SORD, GP9, APRT, LRP2, SCARB2, SUOX, CYP11B1, MMP13, COG5, VPS53, LIPC, NR2E3, LPL, CYP11B2, MRPS16, STT3A, GNMT, PIGG, NDUFAB1, UQCC2, AMPD1, CFI, PIGP, FHL1, OTOF, ABHD5, UNC45A, MASP1, EGF, ARSG, THG1L, DSG3, HS2ST1, STIL, COA7, GYS2, STRC, PAM16, TSFM, TTC29, ZNF469, ABCG8, EMC10, EDARADD, PTPRO, PDE6D, EDN3, TET2, SDHA, SHMT2, KDM5B, UBE2T, RNASEH2B, PYCR2, MFF, PPA2, MED27, PCBD1, BMPR1B, AP4M1, JAM2, TFRC, DOCK7, OPA3, SYCP2, NUBPL, DCAF17, RHO, ATP6V1A, RPGRIP1, RPE65, PDHB, TUBGCP4, TBC1D23, DSTYK, ACADSB, KYNU, CYB561, CCDC39, MAB21L2, TMEM126A, WFS1, ESPN, MECR, CDCA7, NDUFV2, LHX3, NAGS, PRKCD, GPT2, P3H2, PROM1, CLCN1, IFT140, PRDM5, CCDC174, POMT2, SYNJ1, MEGF10, AIPL1, CHRNA3, COQ6, ADSS1, MVK, ACE, NDUFB3, PEX26, GUCY1A1, BCHE, DYNC2LI1, SLC25A15, APOB, TK2, ADK, MANBA, SLC4A11, ALG9, PCDH15, PRICKLE1, TRAPPC12, TOP3A, ITGB2, EFEMP2, POMC, EXOSC9, IL2RB, DMGDH, HTT, LRIT3, MLH1, NADK2, PNKP, BCS1L, TSEN2, CD27, SLC6A5, COLQ, TMCO1, DARS2, STAT5B, KIAA0586, FAH, SLC35A1, WDR1, GHRHR, GBA1, GNRHR, HADH, EXOC2, TRIP11, EXOSC3, VAC14, BBS5, RBCK1, EIF2AK4, ALG12, ACADM, EIF2B2, PRKRA, FA2H, ABCB4, INSR, GPNMB, CIB1, SGPL1, TBC1D2B, XPC, ORAI1, TMC8, AKR1D1, ECHS1, IRX5, MYO15A, AARS2, B9D2, SPR, KCNJ1, WEE2, SQSTM1, TSPEAR, NCF2, HK1, B3GLCT, ELP1, SLC19A3, CDT1, PYCR1, CEP164, DDHD2, XYLT2, CPLX1, DHX37, CYP27B1, HAMP, ADPRS, KIF14, ELMO2, SERPINF1, PEX7, RARB, MFN2, DNAH11, GPSM2, CYP2R1, DNMT3B, LCA5, TAC3, MRPS34, WHRN, OTUD6B, PIGK, PFKM, OGDH, TAF2, NARS2, RAB23, DRC4, GCK, SLC36A2, CACNA1B, CABP2, RD3, FERRY3, TREH, MAGI2, RDH5, PATL2, ABCD4, CNGA3, GPR68, COQ8A, AVIL, ASL, MMAB, FDXR, SLC37A4, BUB1B, DNAJB2, CLCNKB, TEC, KCNJ11, BLTP1, BANF1, KIAA0753, WDR72, RAG2, RORC, PNPLA1, CDHR1, ATP2A1, NHP2, CFD, TMEM94, ITGA8, COLGALT1, GOT2, SNX14, MAT1A, ARL3, FARS2, MYO9A, DLAT, RLBP1, BIN1, MYOD1, PDE6B, MSH2, USH2A, NPHP1, POC1B, PTPN14, GUCY2D, DONSON, IGHMBP2, IFNGR2, NUP133, GPR179, PDXK, ATM, PIGB, INS, CPT1A, SLC5A5, SDHAF1, ERLIN1, CASP14, TMC1, CUL7, VRK1, MTO1, LARP7, AGBL5, USP18, TRMT10C, TUBGCP2, TMEM260, KREMEN1, IER3IP1, ZC3H14, ACP5, CATSPER1, AK1, SECISBP2, CNNM4, TP53RK, MOCS2, TECR, DDX59, ZBTB11, FXN, REEP6, CARMIL2, TDP2, SLC25A3, PTH1R, SH3TC2, LIAS, AGTR1, VIPAS39, DNAAF19, SFTPB, COA8, STRADA, PRUNE1, SLC13A3, ZAP70, IMPG1, FGF3, EIF2B3, CFAP53, DRAM2, CPN1, SLC24A4, FOXN1, NGLY1, COX6A1, PHGDH, TNFRSF10B, SLC25A20, IRAK4, ANTXR1, MSH3, GRAP, FDX2, LAT, TYR, MOCS1, CRB2, AQP2, GINS1, HES7, ADARB1, ITGA3, ABAT, TNFRSF13C, RFT1, PLCD1, TGFB1, SPEF2, UNC45B, ALDH7A1, PLAA, RNASEH2A, PCCA, NCF4, DNAAF1, C1QB, AIMP1, IL17RC, SLC25A26, IGF1R, GPIHBP1, CRYBB3, OTOA, BBS10, CLN5, RUBCN, NHLRC2, PIGL, MAK, BMPER, IL10RB, SPINT2, LTC4S, MYH7, DPM3, FCSK, COQ9, ABCC6, BBS12, SBDS, SFRP4, IL10RA, GOSR2, DYNLT2B, B4GALNT1, PINK1, NKX3-2, IPO8, OBSL1, PGAP2, UNG, CARS2, MYO5B, TRAK1, CLCC1, GSS, SPG11, ACOX1, C2CD3, GRIP1, FGFR3, PUS1, TBX19, SKIC2, EXT2, REC114, VPS41, NEK9, DEAF1, EOGT, MICU1, WNT7A, ERCC4, IL36RN, TF, DAG1, F13B, AP4S1, IGFBP7, TYROBP, SZT2, DNAH17, HSF2BP, LMF1, HPS4, TPM3, LDHD, BMP1, PIGV, COPB1, PLEC, FLAD1, ATF6, RAB3GAP1, ARL2BP, TMPRSS15, MYL1, IDH3A, GAMT, GPC6, EXOC6B, RAD51C, CA2, ALDH4A1, WNK1, POLR3B, DDB2, IDUA, COX16, SLC2A10, AFG3L2, GIMAP5, SERPINA1, C19orf12, LRBA, ADAMTSL2, DPY19L2, CA5A, FIBP, FKBP10, EIF2B1, SEC24D, TCIRG1, ODAD3, CRIPT, GTPBP2, GALE, CFAP410, PIGM, KARS1, CHRNA1, EPS8L2, ITGB4, GBA2, STIM1, TMEM165, FLG, CTU2, TSHR, IDH3B, SLC29A3, PIBF1, HOGA1, OTOGL, BHLHA9, ARHGEF18, GLDC, UCHL1, SELENON, SPAG1, DNMBP, HAAO, ATP5MK, DPYD, SUCLA2, LSS, AP3B1, NUP188, PKLR, MED25, SLC46A1, CSTA, PKDCC, ITCH, ABCA3, SLC25A12, CHKB, MGP, MRPS2, EVC2, B3GALNT2, IFT52, MADD, SCO1, SOD1, GRM6, LZTFL1, TPRN, RNF216, SEMA4A, LINS1, FOXE1, WNT10A, HEPACAM, DNASE1L3, ALPL, TRPV6, TMEM237, ALOX12B, CEP78, MME, IHH, MITF, DDX11, RAPSN, COQ2, SLC12A5, DMP1, TOGARAM1, DES, IFT54, PRDM12, IFT43, TBC1D7, PIEZO2, KLHL41, NKX6-2, SOHLH1, ADSL, SLC7A14, PLCB1, GATA5, CHRNG, PIK3C2A, PARS2, NDUFA10, COL7A1, CD36, NUP107, MRPS22, XPNPEP3, WBP2, CCDC8, TRMT10A, ITPA, GFM2, PNPT1, HSPG2, CTSK, CPAP, SLC6A20, STN1, UGT1A1, SPG21, HPSE2, NDUFB8, DHX38, NDUFAF2, AGXT, DPM1, PMPCB, FSHB, DHH, GH1, RARS1, LONP1, DCPS, HADHB, CLPB, NDE1, IBA57, SURF1, LACC1, ORC4, C5, IQSEC1, DARS1, GP1BA, B3GAT3, SQOR, PEX16, CCNO, XYLT1, NT5C2, PRF1, EPCAM, COL18A1, MUTYH, SCYL1, DBH, CNPY3, GTF2E2, KIF1A, ETFB, GGCX, ALDH18A1, LEMD2, TLE6, TBX6, PARN, GDF6, SLC1A1, SERPINE1, ACAT1, NDST1, AIMP2, FLNB, MDH2, GCH1, ARL13B, MSMO1, HAX1, PLCB4, ATP6V1E1, STAT1, GUCY2C, ITK, GEMIN5, PKD1L1, HSD11B2, IREB2, POMK, LIPE, GFPT1, SAR1B, NDUFA9, DIAPH1, PCNT, PRKN, GJB3, ESRRB, CYB5A, RAB18, MTFMT, BTD, DNM1L, ZBTB24, PET100, PITRM1, ANK3, DNAJC19, NDUFAF5, HOXA1, MYBPC3, TSPYL1, PGAP3, CSPP1, DNM2, LAMA2, LRRC56, VMA22, FSHR, CNNM2, TULP1, GTPBP3, USH1C, CRLF1, SLC39A13, ENPP1, FBP1, NEMF, PCDH12, KCNE1, ISCA2, ENAM, ASPM, ADAMTS17, ARHGDIA, CLN3, LAMC2, COLEC11, PAX3, TRMT1, KCNV2, ABCA2, NDUFC2, PPIP5K2, LRSAM1, DYSF, ABCA4, NBAS, UROS, PHKB, DPH1, PERP, MPL, CEP250, ACO2, TTI2, ZP1, MYL2, CIITA, VHL, PUS7, TGM1, G6PC1, VPS33A, OAT, COX4I2, C12orf57, MOGS, CD79B, BTG4, CAD, SCNN1A, SPTA1, KCTD7, CYB5R3, NSMCE2, GPHN, LHFPL5, SNAI2, TPP1, GRN, PIGO, MARVELD2, ALS2, NT5E, DRC2, PEX11B, RTEL1, SOST, TMC6, SH3PXD2B, PPT1, KATNIP, COL13A1, XRCC4, C8B, THRB, SCN5A, EIF2B5, RBP4, AMACR, AASS, MYO6, LRRC32, PTS, PCCB, RMP64, EIF2B4, ABCA12, SLC7A7, PMPCA, SCNN1G, AMN, METTL5, TREM2, CARD9, CABP4, JAK3, TRDN, DCDC2, TTC21A, MOCOS, PTH, CISD2, CSTB, SLC18A3, RIPK4, MPO, MFSD8, ARSA, ARL6, MSTN, HGSNAT, PIGH, PEX12, CHRND, CYBA, IKBKB, HIKESHI, LMOD3, KLHL7, OXR1, RASGRP1, NOP10, TASP1, GNPAT, NPR2, HMGCS2, FREM1, VWF, FLVCR1, PIK3CD, KRT83, SC5D, HSD3B2, DGKE, ERCC6L2, PDE6C, PEX19, SLC52A3, NEU1, MMADHC, NEK1, COL25A1, TRPM6, FOXL2, FOXI1, RCBTB1, GDAP1, B3GALT6, CDK10, IMPA1, TET3, MYO3A, MPDZ, EMG1, PRKDC, PROS1, HMGCL, MCPH1, UQCRC2, MCIDAS, CEP57, ODAPH, PRSS12, ATP6V1B1, IFNGR1, ACAD9, TAPBP, HSD17B3, ZP2, ATP8B1, FKTN, SLC45A1, TRIM32, H6PD, MC4R, HSPD1, TIMM50, PLCE1, SLC34A1, CFH, CRPPA, FIG4, OSGEP, CD8A, DCHS1, NADSYN1, KHDC3L, DYNC1I2, GLB1, TELO2, CCDC88C, IYD, DYNC2H1, SLC3A1, TRHR, GJA1, GLRA1, METTL23, SI, CTH, WDR81, F2, INPP5K, POPDC1, TH, BSND, CRTAP, ITGA6, CWF19L1, ISG15, PRODH, KDELR2, ACTL6B, PPIL1, DPYS, DNAAF3, GLYCTK, IVD, PITX3, RAB28, TANGO2, COL11A2, LARGE1, GPAA1, CLDN14, CDK5RAP2, M1AP, SCYL2, DGUOK, FGG, JAM3, ATG7, ABCA1, CD4, CREB3L1, MARS2, ABHD12, WDR4, B2M, NDUFS6, SLC26A3, TRH, TECPR2, MARS1, SEC23B, GATC, CYP21A2, HOXB1, IMPG2, ERCC8, TMEM126B, SLC25A4, ATP7B, CLRN1, F12, NEB, PIGC, MYF5, SARS2, POP1, TBX21, TRIP13, C2, NEK8, AAAS, TAF13, NCF1, POLR1C, DHCR7, WASHC5, KIAA1549, DZIP1, MTHFR, KCNMA1, TREX1, KIAA0825, SLC39A4, B4GALT1, LAMC3, SGCD, PEX5, FGF5, RP1L1, GHR, LDLR, CDSN, UFC1, HINT1, FGA, LGI4, CPT2, TALDO1, LCAT, TPRKB, HJV, SMOC2, ZNF408, OTOG, KATNB1, SLC25A19, TFR2, SBF2, SPINK5, FLG2, HYCC1, ECM1, POLE, MLPH, IRF9, SNAP29, RPGRIP1L, TDRD7, CD3G, DOCK8, AMHR2, DRC1, PPARG, RNASEH2C, EIF4A3, IL21R, MYL3, TBX15, SRD5A3, ENTPD1, GFER, GJB2, CTNNA2, CTSD, REN, TMIE, SLC16A1, GDAP2, TBCK, CLCN2, UGDH, AEBP1, LINGO1, DNAJC12, CEP19, CLMP, ADCY6, LARS2, SLC5A1, TNXB, CLDN1, NOS1AP, IGF1, DUOX2, ADAM9, CEP135, CFAP91, TOP6BL, POLG, LIPT1, ARMC2, RIPK1, UGP2, DUOXA2, NANS, TNFRSF11A, CYP1B1, DNAH5, PLEKHG2, PDHX, SLC26A2, NBEAL2, KCNJ16, MCM10, RECQL4, FRRS1L, GEMIN4, AGRN, RIC1, MYSM1, JUP, NCAPG2, NMNAT1, HOXA2, CBLIF, EXPH5, CR2, PCSK1, ISCA1, GNE, ABCB11, HNMT, PIGY, XPA, MAN1B1, ALOXE3, TBCD, TKFC, FTCD, COL4A4, PRDX1, NEUROG3, FKBP14, DSG4, RFXAP, CRYAA, CLCF1, MSRB3, SGCA, C4A, HPGD, FBXO7, DHPS, KANK2, GAD1, FAM20A, SEC23A, CA12, SMARCAL1, SUGCT, STX11, TONSL, SCARF2, ATP5F1D, NCAPD3, NAGLU, ILDR1, SIX6, CP, MYO5A, CRADD, P3H1, SCN1B, GUSB, PLK4, OTULIN, STAR, MNS1, COL6A3, CFAP298, HPS1, ARFGEF2, TGM5, FYB1, ZNF142, AP3B2, SLC25A22, CHRM3, YARS1, YIPF5, GRHPR, HIBCH, TEX14, ASNS, RELT, SLC2A1, GP1BB, SYNE1, COL27A1, KRT25, SLC1A4, ACAD8, MATN3, IFT172, ASCC1, KNL1, MCOLN1, KLHL3, ST3GAL5, AMPD2, COG6, ANGPTL3, GLDN, FMO3, ODAD2, MTRFR, DSP, IL17RA, ALX4, LTBP2, SFXN4, MASP2, ANO10, CARS1, GM2A, CD79A, ALPK3, CC2D1A, ALDH1A3, SLC2A2, HR, COG4, ADGRG1, CDH11, KLK4, SLC2A9, KDSR, NDUFA11, ZNF423, DTNBP1, USB1, NDUFAF8, PEX6, DHDDS, NUP88, PEX13, GLI1, TSEN54, GYS1, HGD, ODAD4, CNTNAP2, CCT5, GJC2, SLC30A10, VPS11, SLC6A6, DNAAF2, CACNA2D2, CD19, CPOX, UMPS, TYRP1, KCNA4, RSRC1, CHSY1, LHB, SLC44A1, VARS1, MKS1, CEP55, LZTR1, COLEC10, PIGS, STAT2, ALG11, MCM3AP, SOBP, DNAJB13, IL6R, AGK, MTHFD1, KIF1C, PEX2, LFNG, SDHD, HACE1, ALDH6A1, TRAPPC4, COL6A2, WDR19, LRP4, FOXE3, CIT, ASPH, CLCN7, PSPH, CEP152, ASPA, FOLR1, MCCC1, SVBP, SYT2, IL1RN, CASR, MICOS13, BRCA2, BBS7, CYP24A1, POLH, PAPSS2, VARS2, PIGF, FANCM, PCYT1A, ALX1, GSC, ADA, PNPO, IFT122, GCGR, SELENBP1, COX6A2, SGCB, HADHA, DSC3, LIM2, DNAI1, ACP4, GRM1, HARS2, RPIA, ROR2, ANO6, KIF7, ZFYVE26, PGAP1, GSR, GLRB, TNNT1, NCOR2, STAC3, PMS2, MAG, GHSR, TRAPPC9, PTRH2, CTSA, EMP2, EML1, SMPD1, IL11RA, MPZ, NPC2, ST3GAL3, PCK2, RFX5, LAMA3, SLC6A17, ESR1, AHI1, TRAPPC11, LIPH, NDUFS7, RIN2, FANCI, DDHD1, PCYT2, RFXANK, ACADVL, LTBP4, TKT, LMNA, F10, PPIB, GRIK2, TTPA, NDUFA8, RP1, ERCC2, CAPN1, TMEM67, LRPAP1, RELN, SLC52A2, NPHS1, ACTA1, FGD4, PDZD7, YIF1B, DSG1, AP4E1, CYC1, TNFRSF11B, MTRR, KRT18, SLC4A4, CRYBB1, BPGM, ALMS1, WDR62, MYH3, ADAM22, SLC25A13, CRBN, CYP27A1, SLX4, TTLL5, PHKG2, MMUT, DZIP1L, MED23, CNTNAP1, C8A, FKRP, GRID2, FBXL3, NDUFAF4, RAB3GAP2, TUFM, NDUFV1, DNAAF5, DNAJC30, ATP6V0A2, ITGB6, ALG6, BBS4, ALDH3A2, CRYAB, COA6, TTC7A, ELOVL4, TCTN1, ATOH7, FCN3, RNASET2, COL6A1, CNGB1, SLC12A6, RNASEH1, COL3A1, NXN, MYMK, VLDLR, CD3E, FTO, POPDC3, PLCZ1, UNC13D, AGL, PLA2G4A, LRTOMT, UNC80, PTPN23, TPP2, EDAR, IFT81, STRA6, CEP83, GALT, HSPA9, PRSS56, MRAP, GRHL2, EIF3F, ADAMTS3, RYR1, HLCS, GALM, MFRP, EARS2, ATIC, POR, UROD, IGLL1, WDR73, MYLK, RAD50, MYO18B, ADAMTSL4, NAXE, PADI3, HARS1, ERLIN2, SLC4A1, LAMB1, TBC1D24, CLDN16, GALNT2, MTMR2, VPS13D, TENM3, PPP1R15B, MPLKIP, CHRNE, LBR, TEX15, TYMP, TBC1D20, FANCD2, SMO, MFSD2A, TPK1, DNAJC21, BLVRA, DNAH1, GBE1, STUB1, PDSS2, UVSSA, C1QBP, GAN, CTPS1, GMPPB, MAB21L1, EPM2A, GATM, ABCC2, PREPL, PDE2A, ACACA, TIMMDC1, HMX1, DEGS1, CEBPE, KIFBP, ELP2, MGME1, DST, GMPPA, UQCRB, TACO1, PROC, ADAMTS10, AMH, MGAT2, SERPING1, TAP2, RFX6, SUCLG1, GLE1, YY1AP1, NHLRC1, PLG, G6PC3, PARK7, LIPN, MPI, ICOS, QDPR, SLC17A5, SERPINB8, PJVK, RUSC2, ALX3, PSMC3IP, MRPL3, COL4A3, SUMF1, DMXL2, HPS6, ALG3, ORC1, HGF, SULT2B1, MYL11, ATAD1, DYNC2I1, ALG2, OSTM1, APC2, OPLAH, TSEN15, BRF1, TAF6, MKKS, MTTP, MYPN, MYO7A, RSPO1, KISS1R, EFL1, ATAD3A, SLC5A6, DAAM2, PI4KA, TG, CEP290, CCDC32, MSTO1, FANCL, HPD, NDUFAF3, WIPF1, COASY, PDP1, LYST, SAMD9, ADGRV1, LIPA, SGSH, CYBC1, NDUFAF1, PPCS, ADD3, DNAAF4, SLC34A3, SETX, BCKDHB, GORAB, STX3, ISCU, DNAI2, COL17A1, FGF23, ASAH1, PMP22, CSF3R, BBS1, TYK2, CD59, UQCRQ, MCM9, CAVIN1, SCO2, CORO1A, FANCF, SLC22A5, RBM8A, EMC1, WRAP53, DOLK, LMBR1, TP73, SLC39A14, C1QA, SOX18, BSCL2, ACAN, SCN4A, PAX7, TARS1, DOCK2, GNPTAB, CAPN3, SGO1, CUBN, TUSC3, DLD, GPD1, VPS51, FANCA, SLC25A1, AP5Z1, ADAMTS18, UFM1, WARS2, MLC1, PTF1A, POLR3K, COX15, GNB3, NT5C3A, FREM2, HELLS, SLC24A1, ZMPSTE24, POMGNT2, CBS, DHCR24, BBS2, SLC45A2, FEZF1, HERC1, MBOAT7, NCKAP1L, PIK3R5, TGDS, MALT1, LRIG2, CFTR, MYO1E, SRD5A2, PIGN, MAP3K20, CDAN1, FANCG, MESD, LMBRD1, NME8, HFE, DSE, ALB, TWNK, OXCT1, SCAPER, GCDH, NFS1, EYS, PSAP, LDHA, GAA, TACSTD2, FRAS1, HEXA, DYM, PIGU, LRPPRC, GNAT1, ACY1, KLC2, MIPEP, MYH2, TPI1, NSUN2, RXYLT1, SAG, RAD21, ANK1, TBCE, LCT, HBB, TMEM107, P2RY12, COL11A1, PEX14, FAT4, SLC35C1, C1QC, NECTIN1, FLVCR2, DSC2, PRLR, CFAP65, RARS2, ERCC5, CPLANE1, ALG1, CDH23, NUP85, FASTKD2, PSMB10, NARS1, LIG4, TRIM2, IQCE, CFAP69, AGPAT2, CD3D, TNFSF11, RNF168, VWA1, ALDH5A1, SLC12A2, SLC10A7, TOR1A, PNPLA2, CHAT, FBLN5, NPHP3, UBR7, FSIP2, RPL3L, KY, POU1F1, AHSG, HSD3B7, ALDOB, DNAH8, NPPA, CYP2U1, ESCO2, ANKLE2, RSPH1, SLC33A1, IFT80, ERCC6, MEFV, PMFBP1, TTC21B, ARPC1B, IL6ST, YARS2, CTC1, B9D1, EVC, KLKB1, LMAN1, PIGW, FCHO1, LTBP3, SPINK1, LAMA1, HTRA1, TUBB8, ZNF341, TCTN3, CEP120, COG1, SEPSECS, COQ4, S1PR2, PRX, DHFR, SPRTN, P4HTM, NRROS, NALCN, RAX, CD55, TNFRSF13B, SLC12A1, RTN4IP1, RAB27A, NEFL, SMPD4, GCM2, VPS13C, PLEKHG5, CA8, PGAM2, NGF, COX20, RINT1, MPDU1, WWOX, CSF2RB, DYNC2I2, ZNF335, PPP1R21, TECTA, QRSL1, PUS3, INTS1, MC2R, SDR9C7, HPDL, IRF8, AMT, ELAC2, TTC19, GCNT2, TMX2, IL12B, ARSB, CRB1, PROP1, XDH, CHST6, ORC6, RSPO4, QARS1, TMEM222, ZBTB16, FCGR3A, HYDIN, SPG7, MSH6, AURKC, PMM2, NAXD, NR1H4, ABCG5, CFAP418, UPB1, PKHD1, EPB41, TECRL, PDSS1, CLN8, PADI6, DIS3L2, DNAJC6, SKIC3, WNT2B, PHOX2A, CARD11, KERA, PDE6G, FDFT1, CPAMD8, PLPBP, GJB6, ATCAY, TRAPPC6B, KRT1, TRMU, CYP4V2, POC1A, CIB2, ANO5, TTC8, GRXCR1, MPC1, LRMDA, SLC34A2, PTPRC, ALG14, LEPR, PEPD, MUSK, SMG8, SLC12A3, PLCB3, MTR, LHCGR, KRT10, BAAT, BCKDHA, IL2RA, FUCA1, ADAR, HAVCR2, CACNA2D4, AIRE, RBBP8, LYRM7, STAMBP, CHST3, PLOD2, C3, VPS45
Column: 41525_2023_383_MOESM2_ESM.xlsx-Supp_Table1_Candidate_genes-Unnamed_0
Caption: Supplementary Tables 1-11

Paper: PMC10661700 (part 1 of 6)
